Source: Rummagene, which extracts columns of genes from supplementary tables. Genes are given as human symbols even where the study used another organism, and not in the table's order.

Genes (6): GABRG2, CYP2C9, SCN1A, SCN2A, ABCB1, GABRA1
Column: IJHG-17-32.nxml--Genes
Caption: future pharmacogenetic studies. Details of candidate genes selected for the study are given in **Table 1**  Candidate genes, their activity and polymorphic sitesCYP2C9ABCB1SCN1ASCN2AGABRA1GABRG2

Paper: PMC3125053
